Paper: PMC3663661
Gene lists read by software from the paper's tables and supplementary files (Rummagene). Names were converted to human gene symbols, whatever the organism studied; row order is not kept.

Column: 1471-2407-13-241.pdf-7-CCND1
Genes (5): BIRC5, CDH3, FOXA1, MYBL2, NCOA3
